Paper: PMC13610106
Gene lists read by software from the paper's tables and supplementary files (Rummagene). Names were converted to human gene symbols, whatever the organism studied; row order is not kept.

Column: v1.xml-Table_3-Unnamed_9
Genes (13): CDK6, CREB5, CSF3, DARS1, GCKR, GSDMA, HLA-C, HLA-DQA1, LCT, MED24, POU5F1, PSMD3, UBXN4
